Paper: PMC13592601
Gene lists read by software from the paper's tables and supplementary files (Rummagene). Names were converted to human gene symbols, whatever the organism studied; row order is not kept.

Column: pone.0358218.s001.xlsx-Sheet1-Gene
Genes (219): ACKR3, ANKRD28, ANXA1, ANXA6, APH1A, ARHGAP18, ARHGAP24, ARHGEF2, ARL4C, ARMCX3, ARRDC3, ATG7, ATP5F1C, ATRX, BAX, BCL10, BORCS5, BRK1, CAVIN2, CBFA2T2, CBL, CCDC186, CCDC88A, CD1E, CDC27, CEBPD, CEP57, CHD4, CHI3L1, CHMP4B, CITED2, CLIP1, CMPK2, CREBZF, CST7, CTH, CXCR2, DDX24, DHX9, DICER1, DOCK8, DOK3, EIF4E, EIF4G1, EMP1, ENO1, EPG5, EPM2AIP1, ERAP1, EREG, EZR, FBXW7, FDFT1, FDXACB1, FGD2, FNBP1, FOXQ1, FXR1, GALNT1, GAS1, GBP3, GIMAP6, GLS, GNG11, GOLPH3L, GSDME, GTF2F1, H1-2, H2AC8, H2BC5, H2BC9, HADHA, HBB, HSP90AB1, HSP90B1, ID1, ID2, IFI16, IFI44, IFI44L, IFIH1, IFIT1, IFIT2, IFIT3, IFITM1, IKZF1, IL18RAP, ILF3, IRS2, JDP2, KDM6A, KHDC4, KIDINS220, KLF2, KLF4, KLF6, KLHL36, KTN1, LARP1B, LINS1, LMNA, LMTK2, LRRC8B, LUC7L3, MAP3K8, MBD4, MCL1, MEX3B, MFSD8, MN1, MRPS15, MT1E, MT1F, MT1G, MT1H, MT1HL1, MT1M, MT1X, MT2A, MTO1, MX1, MYADM, MYLIP, N4BP2L2, NADK, NAP1L5, NDUFAF7, NIPBL, NKX3-1, NLRP3, NOCT, NPL, NUB1, NUMB, ODC1, OGA, OGT, OSBPL8, OSER1, OSR2, OTUD1, P2RY13, PARP9, PDAP1, PDE4D, PDK3, PDP1, PF4, PHLDA1, PLK2, PPBP, PPP2R2D, PPP4R3B, PRRC2C, PSPC1, PTEN, PTGER4, RAB12, RASSF4, RBM22, RBM5, RGCC, RNF213, RSAD2, S100A10, SBNO2, SCAF11, SDE2, SEC63, SERPINB2, SIGLEC1, SLC25A37, SLC30A1, SMC3, SMIM13, SOCS6, SON, SORL1, SPIDR, SRP72, SRSF4, STK17B, STK38, STON2, SYK, TDRD7, TET2, TFDP1, TGOLN2, THRAP3, TLNRD1, TNFRSF10C, TNFRSF21, TNFSF10, TNRC6B, TPCN2, TRIM33, TRIM56, TSC22D3, TSC22D4, TUBB1, TUBB2A, TUBB3, UNC119B, USP16, USP37, VIM, VPS13C, VPS35, WASL, WDFY2, XAF1, YBX3, ZBTB2, ZC3H15, ZC3HAV1, ZCCHC7, ZFY, ZNF12

Column: pone.0358218.s002.xlsx-Sheet1-genes
Genes (135): ACAD8, ACAN, ADA, ADM, ADORA2A, AIF1, AIMP1, AIRE, ALB, ALKBH1, ANGPT1, ANXA1, AOC3, AQP1, AQP4, ARG1, ASS1, ATF7IP, BTNL2, CA5A, CALB2, CAPN5, CAV1, CAV2, CCL2, CCL5, CCR2, CCR5, CD14, CD46, CFH, CFI, CHRM5, CISH, CKB, CRYAA, CRYBB1, CRYBB2, CX3CL1, CX3CR1, CXCL10, CXCL12, CXCR4, CYP24A1, CYP27B1, DBP, DNASE1L3, ESD, ETS1, FAS, FOXP3, GC, GRB10, HLA-A, HLA-B, HLA-C, HLA-DQA1, HLA-DQB1, HLA-DRB1, HSPA1A, HSPA1L, HSPA9, ICAM1, ICOS, IFNA1, IFNA13, IFNG, IFNL2, IKBKG, IL10, IL15, IL17A, IL17D, IL18, IL1A, IL1B, IL1RN, IL2, IL22, IL23A, IL23R, IL27, IL6, IL6ST, IRF5, KCNJ10, LTA, MC5R, MYD88, MYDGF, NCF1, NLRC4, NLRP1, NLRP3, NOD2, NR3C1, NR3C2, OPN1SW, P2RY2, POMC, PSMB9, PTPN22, RBM45, RBP3, RELA, RLBP1, RPE, RPGR, SAG, SELENBP1, SERPINA1, SERPINF1, SGSM3, SIRT1, SNCB, SOCS1, SOCS5, SOD2, STAT1, STAT3, TBX21, THBD, TICAM1, TJP1, TLR2, TLR4, TM7SF2, TNF, TNFRSF1A, TNFRSF1B, TRAF1, TRAF5, TRIB2, TRIM69, VIP

Column: pone.0358218.s005.xlsx-Sheet1-Gene
Genes (352): ACAD8, ACAN, ACKR3, ADA, ADM, ADORA2A, AIF1, AIMP1, AIRE, ALB, ALKBH1, ANGPT1, ANKRD28, ANXA1, ANXA6, AOC3, APH1A, AQP1, AQP4, ARG1, ARHGAP18, ARHGAP24, ARHGEF2, ARL4C, ARMCX3, ARRDC3, ASS1, ATF7IP, ATG7, ATP5F1C, ATRX, BAX, BCL10, BORCS5, BRK1, BTNL2, CA5A, CALB2, CAPN5, CAV1, CAV2, CAVIN2, CBFA2T2, CBL, CCDC186, CCDC88A, CCL2, CCL5, CCR2, CCR5, CD14, CD1E, CD46, CDC27, CEBPD, CEP57, CFH, CFI, CHD4, CHI3L1, CHMP4B, CHRM5, CISH, CITED2, CKB, CLIP1, CMPK2, CREBZF, CRYAA, CRYBB1, CRYBB2, CST7, CTH, CX3CL1, CX3CR1, CXCL10, CXCL12, CXCR2, CXCR4, CYP24A1, CYP27B1, DBP, DDX24, DHX9, DICER1, DNASE1L3, DOCK8, DOK3, EIF4E, EIF4G1, EMP1, ENO1, EPG5, EPM2AIP1, ERAP1, EREG, ESD, ETS1, EZR, FAS, FBXW7, FDFT1, FDXACB1, FGD2, FNBP1, FOXP3, FOXQ1, FXR1, GALNT1, GAS1, GBP3, GC, GIMAP6, GLS, GNG11, GOLPH3L, GRB10, GSDME, GTF2F1, H1-2, H2AC8, H2BC5, H2BC9, HADHA, HBB, HLA-A, HLA-B, HLA-C, HLA-DQA1, HLA-DQB1, HLA-DRB1, HSP90AB1, HSP90B1, HSPA1A, HSPA1L, HSPA9, ICAM1, ICOS, ID1, ID2, IFI16, IFI44, IFI44L, IFIH1, IFIT1, IFIT2, IFIT3, IFITM1, IFNA1, IFNA13, IFNG, IFNL2, IKBKG, IKZF1, IL10, IL15, IL17A, IL17D, IL18, IL18RAP, IL1A, IL1B, IL1RN, IL2, IL22, IL23A, IL23R, IL27, IL6, IL6ST, ILF3, IRF5, IRS2, JDP2, KCNJ10, KDM6A, KHDC4, KIDINS220, KLF2, KLF4, KLF6, KLHL36, KTN1, LARP1B, LINS1, LMNA, LMTK2, LRRC8B, LTA, LUC7L3, MAP3K8, MBD4, MC5R, MCL1, MEX3B, MFSD8, MN1, MRPS15, MT1E, MT1F, MT1G, MT1H, MT1HL1, MT1M, MT1X, MT2A, MTO1, MX1, MYADM, MYD88, MYDGF, MYLIP, N4BP2L2, NADK, NAP1L5, NCF1, NDUFAF7, NIPBL, NKX3-1, NLRC4, NLRP1, NLRP3, NOCT, NOD2, NPL, NR3C1, NR3C2, NUB1, NUMB, ODC1, OGA, OGT, OPN1SW, OSBPL8, OSER1, OSR2, OTUD1, P2RY13, P2RY2, PARP9, PDAP1, PDE4D, PDK3, PDP1, PF4, PHLDA1, PLK2, POMC, PPBP, PPP2R2D, PPP4R3B, PRRC2C, PSMB9, PSPC1, PTEN, PTGER4, PTPN22, RAB12, RASSF4, RBM22, RBM45, RBM5, RBP3, RELA, RGCC, RLBP1, RNF213, RPE, RPGR, RSAD2, S100A10, SAG, SBNO2, SCAF11, SDE2, SEC63, SELENBP1, SERPINA1, SERPINB2, SERPINF1, SGSM3, SIGLEC1, SIRT1, SLC25A37, SLC30A1, SMC3, SMIM13, SNCB, SOCS1, SOCS5, SOCS6, SOD2, SON, SORL1, SPIDR, SRP72, SRSF4, STAT1, STAT3, STK17B, STK38, STON2, SYK, TBX21, TDRD7, TET2, TFDP1, TGOLN2, THBD, THRAP3, TICAM1, TJP1, TLNRD1, TLR2, TLR4, TM7SF2, TNF, TNFRSF10C, TNFRSF1A, TNFRSF1B, TNFRSF21, TNFSF10, TNRC6B, TPCN2, TRAF1, TRAF5, TRIB2, TRIM33, TRIM56, TRIM69, TSC22D3, TSC22D4, TUBB1, TUBB2A, TUBB3, UNC119B, USP16, USP37, VIM, VIP, VPS13C, VPS35, WASL, WDFY2, XAF1, YBX3, ZBTB2, ZC3H15, ZC3HAV1, ZCCHC7, ZFY, ZNF12

Column: pone.0358218.s006.xlsx-Sheet1-Gene
Genes (10): CCL2, IL10, IL17A, IL18, IL1B, IL2, IL6, TLR2, TLR4, TNF

Column: pone.0358218.s007.xlsx-S7_RT-PCR_raw_data-S7_Data_RT-PCR_raw_Ct_values_and_calculated_fold_changes_for_the_10_hub_genes_in_control_and_EAU_rats; pone.0358218.s007.xlsx-Summary_statistics-Summary_of_RT-PCR_results_mean_SD_n_10_per_group; pone.0358218.s007.xlsx-Ct_value_summary-Mean_Ct_values_per_group_reference
Genes (9): CCL2, IL10, IL17A, IL18, IL2, IL6, TLR2, TLR4, TNF
